Paper: PMC10320196
Gene lists read by software from the paper's tables and supplementary files (Rummagene). Names were converted to human gene symbols, whatever the organism studied; row order is not kept.

Column: BLOODA_ADV-2022-008514-mmc2.pdf-4-Unnamed_0
Caption: Supplemental Tables, Figures, and References
Genes (10): KIR2DL3, KIR3DL1, KIR3DL2, KIR3DS1, KIR2DL1, KIR2DS4, KIR2DS2, KIR2DL2, KIR2DS1, KIR2DS5
